Paper: PMC12422256
Gene lists read by software from the paper's tables and supplementary files (Rummagene). Names were converted to human gene symbols, whatever the organism studied; row order is not kept.

Column: peerj-13-19920-s001.xlsx-Table_S5-Table_S5_Genes_and_their_coefficients_in_LASSO_regression_model
Genes (6): PDGFB GAPDH TIMP1 CD74 KLF4 CCL20
